Source: Rummagene, which extracts columns of genes from supplementary tables. Genes are given as human symbols even where the study used another organism, and not in the table's order.

Genes (5): STAT1, FMOD, NR4A1, STAT2, TLR3
Column: viruses-16-00605.nxml-Table_1-Unnamed_0

Paper: PMC11053446
